Gene lists read by software from the paper's tables and supplementary files (Rummagene). Names were converted to human gene symbols, whatever the organism studied; row order is not kept.

Genes (1236): CAP2, FXN, TNFRSF1A, ITGA2, ANK3, HENMT1, ZNF134, UPRT, TAF1D, CYP8B1, EMP3, PPIP5K1, CRHR2, GLI3, ZNF608, SGCE, ZNF331, ELF4, ELOVL5, SLC25A24, HTATIP2, NPC2, S100A16, LYN, SKAP2, UBR1, IRF3, GCSH, IER3IP1, POGLUT3, TRAF3IP2, USP5, CAMK1, SGCB, ZNF420, ZNF554, ZNF217, FAM241A, PHLDA3, CDS1, ZNF550, DZIP1, TMEM43, COG3, ZNF462, SNRPB, SEC11A, TPRA1, SMARCA1, MIER2, OPN5, DNAH14, THAP2, ZNF280B, BUD13, MID1, ACOT9, AHNAK2, GNB5, FXYD5, PTEN, TYMS, GNPDA2, LDAF1, MCMBP, PIGQ, EFR3A, JAG2, PYGO1, CDC42EP1, COASY, BRIP1, TAF9B, HK3, RAD51D, S100A10, ZNF570, TRAM1L1, SP140L, AIFM2, AHR, TMEM54, DLG3, ZNF20, LTBR, PTPRK, PXMP4, AP4M1, GALNT3, AKR7A2, CMTM7, FAM241B, INTS9, WWTR1, MYO10, EXOSC10, RARS2, GRK1, JPH1, ARHGAP10, IK, XRN2, PLK2, PRTFDC1, TANC2, CHST10, CHST3, CRIP2, OSBPL10, RPS6KA4, PTPRS, DECR1, EVI5L, LRP12, EHHADH, ZYX, TMEM42, LRRK1, ENPP4, TIMP2, LGALS3BP, ZNF558, COPS3, EPPK1, INPP4B, POP7, CTNNA1, SMARCA4, RAB31, ELOVL7, SLC10A3, ZNF285, PRPF31, ZNF530, HACD1, ABCD4, FHOD3, AIG1, ZNF614, NR3C1, CDC26, TGFBR2, TRAF5, SOX9, PEG10, PTER, POLL, SS18, GALM, HSD17B11, MYC, PRDX2, GSDMD, ZFYVE21, WDHD1, DLD, GALC, MAGED1, WHAMM, PGAM5, VPS37A, NMNAT1, ZNF426, CBS, DOLK, FANCM, GBP3, RCCD1, ZNF682, ZNF766, ZNF569, FASTKD5, SACK1G, PSMD12, PDGFC, TMC6, DNASE1L3, ZNF300, DIAPH1, CHRNA5, CDCP1, TGIF2, DCP1B, HIVEP2, POPDC3, CCDC12, PPP1R8, PNO1, VPS35L, RNF135, ADGRG1, DIP2C, ALDH2, BMAL2, TMEM101, INPP5K, ULK2, LMAN2, G3BP2, RND3, HAUS8, ZFAND6, PCNX2, STK17A, TUBG1, CLDN17, PTGES2, ATXN1, EPHA2, SCRN1, ARHGAP11A, ZNF843, TMEM179B, IQGAP1, SPIN4, NAGPA, RFX7, CMTM8, CYP2R1, CHCHD5, SFN, FZD6, BAG2, CUZD1, ALCAM, EPB41L2, ADCY3, TECPR2, GRAMD2B, FADS1, SVIP, ZNF557, ZNF747, ELL2, WDR1, HOMER3, CAPN2, MLF1, CDK10, VRK2, ZNF503, TOMM6, CASP4, MRPL38, NINL, ID3, BHLHE40, ZDHHC16, MARF1, FEZ2, AUP1, ITPRIPL2, ATP6V0E1, PDHB, MYD88, SNX33, DUSP23, NR1D2, THAP4, SNX4, CD302, HYLS1, LMF1, IFT74, RNLS, NEO1, NAP1L5, CIB1, LIF, THG1L, SH3BGRL, TP53I13, SFXN3, TRIM4, ZNF561, MECR, ZNF839, TNFRSF10A, MYO5C, SPATS2L, GNG12, FANCI, CNTNAP1, OPN1SW, WWC2, ORC1, FANCF, TBC1D9, ARHGEF17, MIS18BP1, UEVLD, TRIM14, SLC26A11, HERC5, UGT8, PPIC, NUS1, MTAP, DNAJC22, DAPK3, GAS2L1, FUS, ANXA2, HMBS, SH3RF2, ECHDC3, SIX5, VAMP3, LPP, MYOF, FSD1, DSP, NHS, FAM168B, DGLUCY, PLEC, TCEAL8, LGALS8, PATJ, MCFD2, BBC3, TMEM106A, AGPAT2, ESRP2, MMS19, H2AX, PARVA, TNNT1, ZNF585A, ZNF14, AP1G2, PLS3, ABCC3, RCC1L, STXBP2, MAP9, MGLL, MYH10, DSN1, LAMB2, TRIM59, CD44, SORL1, MFSD6, DHX38, SPR, MDK, ATXN1L, ZNF83, RILPL2, TRNAU1AP, OSBPL6, S100A13, APBA2, RNF217, ETS1, NNT, FARP1, ZAN, BCL9L, MGST1, DNAJC7, NCLN, PEX10, PPCS, DPP7, CTSZ, PPP1R9A, HPS1, PRNP, R3HDM1, CRTAP, AURKAIP1, BLMH, ENO1, CENPT, PHGDH, KIAA1586, RREB1, ZNF586, ZNF354C, MPZL3, ATP5F1B, STOM, ZNF304, ISL2, RFT1, DHRS3, EEFSEC, PIK3R4, PRPS2, SETD6, SDHAF3, SDSL, UTP3, NGLY1, YBEY, HOOK2, MNX1, PRICKLE4, VPS26C, NEK1, CNKSR1, NTSR2, EFNB2, ZFP37, LARP6, CORO7, RRP36, RBM47, OCLN, SLC25A43, EIF2S2, MNS1, POLR2E, RPP38, ZNF573, SAC3D1, MYO1E, SPINT1, EAF1, ZFAT, PRDM11, CERS5, MAP7, GSTO2, PGBD1, MVP, NEDD4, NUP210, ADORA2B, ZNF502, RHOT2, IFT27, TES, TRAF7, PRSS23, TRIM38, NPDC1, OCIAD2, PROCR, NUDT13, HES1, MLH3, MRAS, LSR, TRIP6, HLTF, LDLR, CCDC106, TRPC1, TMEM25, POLG, PM20D2, HFE, NEK6, POLDIP2, GNAI1, NFS1, ARHGAP8, SLC39A1, CWC27, FBXO25, FAM114A1, WASF2, KLF4, GSTT1, PAWR, MIF4GD, MLPH, ZFP36L1, QNG1, PPP1R13L, RNF145, PRKCH, SPRR4, TUBB6, BSG, SYTL1, CEP290, PIGB, HSD3B7, RAB34, ZNF264, CBR1, EGLN2, SLC35B3, RAI14, PYGL, NDUFS2, RAB11FIP5, NTN4, DBNDD2, PARP12, GJC1, FAT1, SGMS2, SURF1, ANAPC5, ATP8B1, P3H2, SP110, ABTB2, NT5C, TPBG, MRPL44, TUBA4A, CDC23, LPAR2, CD99, FERMT2, TBC1D9B, CCNA2, RPL39L, FUCA2, NAT1, CCND1, WWC3, ABCC4, PLPP2, SLC38A1, TSG101, ADM, SPSB1, PPP1CC, TBC1D2, POLDIP3, CHD1, FAM169A, DBI, RANGAP1, MDFIC, TMEM234, GNB4, NDUFS4, TICAM1, C2CD2, IGF2BP3, INTS11, SLC27A2, KIF26A, SPIRE1, NRSN2, NEK9, IFT46, TBL3, CORO2A, CDCA3, ZNF260, ABLIM1, EPM2AIP1, EPN1, RRBP1, ZNF606, RIOX1, ARHGEF16, VAMP8, CDH2, OSBPL3, IER3, SPTY2D1, ARHGEF10, TCP1, RANBP17, ZNF185, ZNF717, LIMCH1, GRB10, FUT5, OVOL2, TMBIM1, CASP8, TFCP2, TMEM45A, TCF7L2, NIPAL3, LATS2, GTF2E2, NEU1, KIF7, SNRNP25, DTX3L, TRIM47, AUH, PECR, DSE, TEF, GHDC, SHROOM3, MLKL, DNAJC11, PHLDA1, ITPR3, BRCA1, GNA13, TSPAN4, MOCS1, DHDDS, MRPL23, ZNF253, SFT2D1, PARP6, IRX3, DDX20, LDOC1, PPIB, SETD1A, ATRIP, PCTP, MAML2, VCL, ZFP3, ZNF844, SPSB2, ECI2, PPL, FN3KRP, ERLIN1, FAM24B, ZC3H12C, PRKD1, UBE2L6, SLFN5, TNKS2, PLCE1, ARSJ, KLHL9, TLE3, CRIM1, EPS8, TSPO, BOLA1, CHCHD10, SNAPC2, HPSE, MYO1B, CHRNA7, RRAS, PLAA, CAPG, MID2, CDCA7, SACK1H, YTHDC2, ANKRD6, STK11, MLX, UTRN, ROR1, TMEM216, MOV10, FAH, COQ4, THTPA, AMOTL2, COX15, ENOSF1, GSDME, NUDT21, AMIGO2, EXOC6, KANK1, ZNF175, SPART, LONRF3, TNFRSF10D, ZNF165, CYBRD1, ZNF30, PLOD2, PLEKHO1, SCML1, MAGEH1, SH3D19, ZDHHC2, FSAF1, FAM171A1, CDC42EP3, ZNF746, ZNF140, COPZ1, ZNF71, GPHN, ECHDC1, TMEM175, ARMCX3, NPHP1, FHL2, CAV2, SUSD1, CHST11, PARP8, ARHGEF5, SERPINB6, COQ10B, VARS1, ME1, PKP3, CFAP263, UTP6, SMUG1, ARPC1B, PRKACB, ADGRG6, BLVRB, ROBO1, ZNF347, NUDT12, IFI35, GGH, OXCT1, CSTF2T, FRMD4B, LGALS3, NAT9, NHEJ1, GSTM3, E2F5, EEF1AKMT1, PRSS16, CXXC5, TEX261, B4GALT2, TSNAXIP1, PHKA1, STING1, UBP1, PRMT6, DBN1, ZFP28, ELF3, DYRK4, MPDZ, STBD1, EIF2S1, EPAS1, PLIN3, SUV39H2, TMEM183A, EPHB4, RPP25, EIF5A2, CBX7, HRH1, AKIRIN2, MYADM, VIM, SLC25A6, IVD, SND1, PLK4, CCNDBP1, MRPL42, TMEM39B, ARL6IP6, SATL1, EPDR1, TNFRSF12A, SLC7A6OS, PHLDA2, PEX6, KLHL36, OAZ2, MYEF2, FER, GPX8, TMEM64, LRFN4, FAM111A, DNASE2, CSRNP1, EIF3D, RIN3, TMEM161A, OGFR, ZFP82, LRP5, CYBA, ATP6V0E2, SYDE1, PITPNA, RNF130, MGMT, NCAPH, SEL1L3, SNAI2, ZSWIM3, HINT1, RHOC, BNIP3, PTPRA, ITGB5, RPF1, ZNF506, HECTD2, TRIM21, NRIP1, KLHL5, KLF5, ZDHHC4, PHACTR2, SYPL1, SRPRA, LASP1, NKX1-1, TIMP1, ZNF468, SLC12A7, CPNE2, HEXB, ZNF630, VANGL1, PRKAA2, GRK6, AP1M2, TGFB1I1, DNAJC15, SOAT1, ZNF597, ANXA3, GJB4, CCDC25, SMARCA2, PPIL3, MLH1, ZNF880, MIPOL1, CA13, FGD1, ZNF155, ZNF256, EHD4, NMI, MCM4, EML1, ZNF329, BLVRA, TEX264, LCMT2, WASF3, RANGRF, PLAGL1, SLC35F2, TCEA2, CARD6, DDX49, PTGFRN, PMAIP1, CGAS, MRPL37, ZNF384, TIMM23, CDC42BPG, KCNS3, ANTXR1, IRF2, ZNF317, DGKE, ZNF879, RAVER2, APOBEC3B, CAST, MACROH2A2, CHFR, ARHGAP42, ANXA1, ARL6IP5, CCNH, MCOLN3, OPLAH, PSMB2, ANKS6, CD320, CHMP4C, EHBP1L1, LARGE1, ZNF827, PARVB, ZNF239, MGST2, NUDT19, JOSD2, TNIK, ESRP1, CACNA1F, PACSIN3, ID1, POLR3F, IKBIP, TRADD, KCNN4, IFI16, LRIF1, C10orf88, P4HTM, TRIM56, MTUS1, CD9, SEMA3C, WAPL, PCGF5, TSTD1, CDCA7L, IRAK4, NMRAL1, ZSCAN18, TMCC3, SP100, TOM1, ZNF785, DHX35, CAV1, ALKBH3, TBL1X, DNMT1, PSMB8, DMKN, TRIM34, IGFALS, SMARCD3, TGFBI, GPR157, IFIT5, ZFPL1, PSMB4, FAIM, TUSC3, GCNT2, CRB3, PLCB4, PFN2, NDUFA11, ZNF709, TM4SF1, ROBO3, ATP8B2, TRIP10, STAT6, JMJD8, CPPED1, SPIN3, STAB2, EPHB2, HK1, FRMD6, KATNAL1, SNX19, NOTCH2, CTSC, CBX6, BIN1, NDUFA9, MCPH1, PLP2, PFDN5, RB1, CARMIL1, YAP1, KLF13, ZNF559, SERTAD4, MYO1C, ICAM3, SPINT2, ETFB, EVPL, CDAN1, UPP1, TMSB15B, SNAP23, SURF4, SLC39A4, ADGRL2, TAP1, GADD45B, FAM50B, ZNF518B, GPR39, RASEF, C19orf33, NUDT16, WDR77, TMEM222, MYO1D, CPT2, MET, SIGIRR, F11R, ELOVL1, CSDE1, DHX37, MKNK2, PHF11, DSG2, PSME1, ZFP30, DUSP19, HOOK3, TFAP2A, BAG3, DDX21, RETREG1, SERTAD1, ECHDC2, DPYSL2, TSPAN6, SAFB, LRP10, BTG3, SMAP1, PRKCZ, OSGEPL1, NQO1, ZNF544, LHFPL6, TUT1, ATP5MK, RECK, SCHIP1, PARP3, UTP15, CTU2, IRS1, FBL, CNBP, FNBP1, GNE, MAL2, SLC22A15, RALB, NAT14, FBLIM1, LAMB1, UBA2, PLEKHA7, SCRN2, BASP1, ZNRD2, NDUFV3, ZNF512, NME4, LDLRAP1, PKN3, BOK, NOM1, IRAK1BP1, TKT, CDK14, TRIM5, BACE2, AVEN, NLRX1, B3GALNT1, DHX15, PCBD2, NDUFA2, PSMB9, ZNF567, HOOK1, RCAN3, SRRT, PTGIR, TMEM144, EXPH5, PGM1, MRPL17, ZNF215, F2RL1, TGFB1, STX2, DUSP6, CCN1, SH2D4A, HOMER1, TMEM117, METRNL, CHST15, GLMP, RAB32, MOSPD3, AHNAK, CLIP2, ZNF605, MCUB, MAGEE1, REST, CASP7, CTSA, PAK1, CSRP1, ATP9A, ZSCAN16, TPD52L1, SLCO3A1, FMNL2, NECAP2, OSMR, TNFRSF10B, SDHB, PJA1, CAMK2D, RER1, BBX, NME3, IL17RC, INTS5, HOXB7, KPNA4, NT5E, ATG2A, OXER1, BCAR3, PNPLA4, FIBP, TIGD7, TSPAN5, NETO2, BAD, TRIM68, ELAPOR2, LRRC8E, TSPAN13, ZNF22, LYPLAL1, VPS39, RGS20, ATL1, MAP7D3, ZNF618, SLC16A7, STARD4, CPNE8, IRAK1, SRSF2, IL13RA1, CDH1, INCENP, CAPN10, NICOL1, CCNB1, PRRG2, TP53, SPRED1, UBE2E2, SNX7, RRN3, PTPRG, MARVELD1, GCA, LIX1L, GLRB, PSMA5, RIN2, CALD1, CCDC88A, ARAP2, STAP2, GABBR1, ZDHHC23, ZNF91, POP5, QTRT1, TMEM127, TMCO4, SQOR, TMEM151A, ALKBH4, MARVELD2, CAVIN1, KIFC3, CD109, KRT80, ATP10D, NFKBIL1, AGPS, KIF1C, OBSL1, B9D2, ZNF213, ZNF141, NT5C2, GULP1, PLEKHG4, SLC35D2, SECTM1, PLSCR1, FASTK, ZNF419, IL15RA, ARHGEF9, RRAS2, EFNA5, RBMS1, TCEAL9, AK4, PRRG1, NUSAP1, JHY, NOL7, DTL, KCNK1, TBC1D10A, ZNF174, ARRDC2, IFT25, TRIAP1, MTIF2, KIRREL1, C5orf63, LMNA, NIBAN1, MFN2, AKAP12, ZNF829, MAP1B, FERMT1, PRC1, HSD17B8, GSPT2, RPL7, GLRX2, NECTIN3, LGALS1, SLC16A1, C9orf78, FBF1, CTDSP1, MAPK13, PLEK2, KCTD15, CYB561, NOP56, MICB, PTPN21, PAM, TBC1D8B
Column: 12864_2016_2375_MOESM3_ESM.xlsx-S3_-_CCLE_Copy_Genomic-Unnamed_1

Genes (1367): DSC1, PCDH17, EXTL3, ZNF438, TRIM64B, PRDM9, RANBP2, TECTA, SEMA5A, TAF3, CECR2, TIAM1, THSD7B, TEK, ATP6V1B2, CNTN6, PLXNB1, MPDZ, NAALADL2, ELAVL2, FAT1, MUC12, CROCC, RB1, ERI1, GRIN2B, TRMT9B, MSRA, IGSF9B, TEX15, PKD1L3, HACD4, SLC8A1, HEPHL1, FRY, ADAMTS16, IFNA8, DSG3, PDPR, OR4F21, TP73, BAZ2B, ACER2, TNFRSF10D, C7, CDHR5, COBL, OR4S2, DISP3, COL14A1, ASAH1, FRMPD4, GFRA2, CCDC88C, GPR50, LRP5, SERPINB8, MAN2B2, QRFPR, JMJD1C, FBN2, RPS6, ZP4, CDC73, OR2T27, IGSF3, PEG3, LARP4B, C2CD3, SPAG17, UTP20, ZW10, DOCK9, EFCAB6, NEB, CCDC110, OR4C6, BSN, NBAS, PPRC1, PCNX2, TNNI3K, HDAC9, DGKH, FBXO25, PLCB1, ANO7, ERCC6, ST6GAL1, SI, HTT, ZBTB7C, GIGYF2, F8, ZNF132, SAXO1, DNAH8, STS, PSTPIP2, SYNE2, CDH7, FHOD3, DOCK2, NLRC5, LRMDA, MYT1L, SRY, C18orf32, EPG5, PRKDC, ARHGAP21, DLEC1, HCN1, CD163L1, FLNC, PDE1C, RPL22, VCX, ANK3, WDR7, UNC13C, RAB11FIP1, PAX5, MBD1, CDH23, CACNA1A, TGIF2LY, NPAS3, CDH20, NOS3, RASA3, LINGO2, UPK3BL1, NBPF14, PLXNA2, PKD1, MYO18A, PUDP, DNAH1, OR4P4, NELL2, USP9X, NBPF10, ARHGEF12, SERPINB2, SACS, MLIP, CUBN, SNAPC3, RIMS1, TRPM2, C6, CAMTA1, CDH19, SPAG11A, EGFR, MAP2, RBP3, STC1, PTPRK, NEIL3, ABCC12, CELF4, EID3, ERBB2, HIVEP3, CACNB2, SPTBN2, TNKS, TMEM132C, PKHD1, ARHGEF40, ANGPT2, SIGLEC14, PCDH11X, KLHL9, HLA-DQB1, FSTL5, ATRX, ABCC9, DTNA, ADAM18, ZNF596, GLI2, CHD7, RBFA, ITPR2, PDZD2, MAMDC2, KDM4C, HIVEP2, IFNA5, SFMBT2, ITGA8, DDX60, MTHFD1L, L3MBTL4, SORCS2, MST1, MTG1, OR4N4, FLT1, AFF2, SFTPC, YLPM1, FAT4, NUDT18, FLG, CNTLN, PCDHA6, ATP10A, KDM6B, ST8SIA3, OR2T2, C8orf48, PDCD11, PTPRG, PIWIL2, FMN2, SEC16B, DSEL, ASPM, KDSR, C3, KIF20B, MYO5C, PLXNA1, SEC16A, KRT6C, GSTM1, GALR1, LTBP1, SEZ6L, CNTNAP3, PCDH11Y, CNTN3, NWD1, ALMS1, FMN1, DUSP22, ABCC6, FAM120B, NLGN4Y, MTMR7, ADAMTS18, GRID1, ABCA1, LAMB4, TNFRSF10B, SCN10A, CLASP1, TNC, MST1R, PRDM10, SCN9A, TFDP1, PPIA, KCNT2, OR11H12, NAT2, TLR3, DEFB134, CADM2, CEP192, DDX11, MBD5, PLG, REEP4, GRM8, ATP2B2, TMTC4, LAMC1, PSG4, MYH3, DACH1, FBH1, PPP6R2, NAT1, CNTNAP3B, ZNF423, BRAF, NSD1, ZNF516, PPFIA2, ITPR3, APC, RBM19, ZNF318, KCTD9, ERMP1, GON4L, PIGN, MDN1, LATS2, DNAH17, PRAMEF1, PCDHB7, MSR1, ASTN2, NFIB, CLN8, VPS4B, SNX29, SCN7A, HNRNPCL1, IFNA4, PMAIP1, TPTE2, DOT1L, ATP12A, TUBB8, FGF12, CPZ, SHPRH, MLLT3, GRM7, DOCK10, FDFT1, SRRM2, DIAPH2, MYOF, KNTC1, SLITRK6, CACNA1H, NOMO1, HLA-C, ETS1, SLC25A24, DOK2, SH2D4A, CACNA2D3, TULP4, LRP1, STAB2, EP400, ITPR1, PPP2R2A, PRAMEF4, PRAMEF11, PRSS2, ZNF479, ATG2A, NCOR2, RETSAT, ARID2, MXRA5, CACNA1D, IFT74, CER1, DSC3, KIF21A, PLXDC2, FRYL, ITGBL1, USP34, MYH9, MAPK4, MEP1B, DENND4C, CHST9, KCNH7, CEP290, EYS, SKA1, TNFRSF10C, IQSEC1, KIF13B, PPP3CC, SPTBN5, WDR27, F5, MOCS2, STMN4, CNOT7, ABI3BP, DGKB, FAT2, SALL3, FOXP1, VWF, JAK2, ELP3, OR52N5, IFT88, PCDHB11, PTGR3, TANC1, BLTP1, CNOT1, XPO7, PFKP, PDCD1LG2, GPR158, SERPINB4, MYBPC2, EPHB6, PRRC2A, ANKRD30A, SEL1L2, SERPINB13, CLEC18B, PASK, NCKAP5, PPL, XDH, TPR, ZDHHC11, MUC16, LRRC19, OTOGL, HAUS6, POFUT3, CDH12, PCM1, LAMA2, USP9Y, RIMBP2, SH3TC1, BCL9L, ZNF705B, STXBP5L, PCCB, ADGRL3, CHD5, VPS13D, ZFHX3, CXXC1, NPHP4, ZIM2, LTBP2, PLPP6, DCHS1, FBXL7, LATS1, FRMD4A, XKR6, DOCK8, IFNA6, ADGRV1, HERC1, CLSTN2, COL18A1, ZNF236, SORBS2, ZNG1A, BRWD1, PTPRD, SIGLEC1, ABCA3, MYCBP2, UTY, ZNF395, NEFM, NBEAL2, NRG1, SAMD9L, SNX19, KANK4, ADCY10, PER2, APOBEC3B, KCNMA1, LRRC4C, ABCC8, UGT2B28, CRB1, ZNF407, KIF17, EYA1, LMO7, ZNF490, MC4R, ZNF385D, MAN2A1, KCNG2, XRN1, GPR179, FLT3, R3HCC1, PLIN4, CARMIL1, DOK6, NOL4, ZZEF1, MYH7, KIF13A, STK32B, KCNIP4, NUP205, ASXL3, SLC14A2, IFNA2, INSRR, PLCH2, PCDHB8, EPPK1, HUWE1, BRCA2, SPTA1, SLC7A2, INSL4, ADAMTS20, EPHX2, CDK5RAP2, PCDHA5, ATM, MAP3K4, NEXMIF, TG, FBLN2, RALGAPA2, ADGRA2, MPRIP, CELSR3, TNR, NEFL, CACNA1I, PTPRF, SCAP, ATP10B, CNDP1, LAMA4, PPP1R3B, DSCAM, LIPG, CAMSAP1, RHD, TBC1D3B, SPHKAP, PLXNA4, PEBP4, PTPRS, STAB1, KIR3DL1, ZNF729, PIEZO2, DLG2, DIAPH3, MAP3K6, MGAT4C, SOX5, SLC44A5, CDCA2, XKR5, MTUS2, CHD6, ADAMTSL1, ESCO2, MAP4, ST8SIA5, PCNT, KLHL14, DSCAML1, BMS1, RYR1, BIN3, FRG2C, PREX1, CADPS, ATG10, ADAM12, MICAL2, ZC3H13, PCDH9, POLR2J2, GRIN2A, TUBGCP6, TBL1Y, SIPA1L3, SCARA5, RBFOX1, DNAH11, UNC79, FBXW7, SETD2, FLNA, LARGE1, DPP6, RGPD4, AOX1, DOP1A, PDGFRL, CABIN1, FFAR3, FANCM, ANKRD17, ABCA12, PSME4, SYTL5, AK3, ERCC5, TBC1D4, NF1, ARHGEF10, ACTN2, PRIM2, PRUNE2, SYNJ2, EXPH5, TRPM1, MYBPC1, LCE3C, ZDHHC21, FREM2, MBP, DCHS2, GSR, NXN, NKX3-1, TYW1, SOCS6, PRB2, PTPRB, TYRP1, ANK2, LRP2, DAPK1, PLCB4, LMAN1, PTPRN2, GBE1, RFX3, ALOX15, ZFHX4, DEFA3, EBF2, ZNF208, PREX2, SYNE1, DNAH12, DUOX1, ELAC1, WASHC2C, EP300, FASN, LAMB1, CDH13, CNTNAP4, SLC39A12, TIAM2, SPATA31H1, ACACA, DROSHA, SCN2A, CTDP1, DIP2C, DEFA4, BCAS1, BTNL8, BIRC6, SLITRK5, CNDP2, MYO15A, TCHH, PIK3C2G, PSG6, CTIF, ADGRB3, GTF3C1, ZFHX2, MDGA2, SLIT2, UGGT2, NIPBL, MCPH1, FHIT, NRXN1, CSMD1, HMSD, FBN1, TNRC18, WNK1, MRC1, TEX14, TNFRSF11A, ITGAD, PINX1, STK11, GBP3, NUP98, DYSF, PDS5B, WDFY4, SORCS3, ARID1A, NRIP1, SVIL, ROBO2, IFNW1, PPP1R9A, MAP2K3, PTPRM, PLCE1, BCL2, ELP2, PDE4D, DLGAP2, SLC2A9, RAX, APOB, MAGEC1, ATP2C2, GATA4, ZNF518B, TLN2, A2M, MRO, HSPG2, SCN3A, PCDHA4, FBXO15, MYO9B, ZNF462, PTPRZ1, NFATC1, RIT2, LIG4, ARHGEF17, SBF1, PCLO, RIMS2, HEPH, AKAP6, PDE3A, MRGPRX1, OBSCN, MUC6, PRSS55, NRAP, SMARCA4, ANKRD12, CDH8, TNXB, NSD2, AUTS2, PCDHA11, ADAM32, ZNF99, PRAMEF2, WDFY3, PRKN, PUM3, MAGI2, TP63, DDX3Y, SLC18A1, DNAH5, PLXNB2, CEP350, EML5, MYO7A, ASH1L, WRN, USP28, AFDN, PIK3CA, GPC5, CYP4V2, VPS13C, TRIML1, PDLIM2, BCLAF1, CNTN5, DEFA6, GPATCH8, SMAD4, EFCAB5, IFNB1, ANKRD11, SMG1, KCNH5, LRP1B, GRM1, KIF26B, POTED, ASTN1, ZFYVE26, FGL1, ADNP2, LPL, HERC2, ATG2B, ASAH2, BRCA1, AFF3, MEX3C, JCAD, TMPRSS15, UGT2B17, THBS2, TNFRSF10A, ITGB4, RANBP6, SDK2, HRNR, ATAD5, BNC2, TRPS1, DLG5, NARS1, SFMBT1, ZNF536, ZNF292, CELSR2, KIAA1217, KIF16B, IFNE, DSP, IFNA14, IGF2R, RLN2, KDM6A, PAPPA2, PRDM2, FER1L6, KCNU1, PLA2R1, ZFPM2, TBL1X, NUMA1, SHANK2, PCDHA1, ZFP14, MBD2, RAB27B, NDST4, ZNF521, SPTB, CPLANE1, SYT4, KDR, EPHA6, NBEA, ZCCHC2, ME2, ATP7B, RPS4Y1, SCN5A, USH2A, DISP1, GLIS3, MRC2, DMBT1, SASH1, HECW2, TXNRD1, SETBP1, CDHR2, CTTNBP2, TPTE, LAMA5, SZT2, MYH8, IFNA13, VIRMA, PDE4DIP, DEFB135, NLRP1, ITGAX, CD93, TTC28, SLC66A2, LOXL2, GOLGA8A, TRPA1, MKI67, LCE1D, MUC5B, DSG1, TXNL1, KLRC2, NIN, FOXD4, IFNA7, RLN1, PTEN, TUSC3, DOCK4, LGI3, SH3GL2, MYH11, FCGBP, TCF20, KCNJ12, PIAS2, FLNB, KDM5D, DNAH9, ENOX1, MYO16, C9orf72, SPEN, MYO5B, SCARA3, TLL1, WWC2, TRIM35, EPHA7, PKD1L1, JARID2, GPC6, CELSR1, DNAH3, KNDC1, BPTF, PCSK5, USF3, RIF1, MGAM, DNAH10, KANK1, RHOBTB2, ADAM7, EML6, TRIP12, KATNAL2, FRG1, ATR, PXDN, SERPINB3, C8orf74, ERC2, AXIN1, NAV3, CASP8AP2, ROS1, UTRN, SEC11C, SLIT3, TRPM3, DPYD, ADGRL2, DSG2, CHD8, PZP, TRIP11, MAGI1, PHF3, TP53, DMRT3, ITIH5, OR51A4, SPTBN1, SVEP1, NALCN, GOLGB1, ROBO1, LAMB2, JAKMIP3, TRIM49, NYNRIN, RABGAP1L, MYH2, ERBB4, GALNTL6, CDH2, NTM, OR51B5, ATF7IP, HECW1, ZNF705D, ADAMTS19, HR, ZNF804B, CYP2E1, INTS9, DGKI, NEDD4L, LONRF1, PER1, COL22A1, INTS10, HDAC4, IMMP2L, TRIO, MYH13, SON, BLK, OTOF, REV3L, EGR3, FREM1, ADGB, DEFB1, NEIL2, ATP11A, RNF213, DDX60L, TNN, SLC24A2, GRIK4, DYM, IRS1, MYH7B, PARD3, MAP1A, MCTP2, MYO10, SDK1, EPB41L3, TSPY1, DNAH7, OGDHL, ADAMTS17, RNF152, ENTPD4, CSGALNACT1, FZD3, TMEM131, ALK, GLI3, ADAM2, FN1, SULF1, PRDM16, CEP170, CNTNAP2, NOTCH2, GRIA2, PARD6G, IFNA17, KLHL1, NRXN3, OR2T33, KRAS, WNK2, UBR4, RYR3, MTOR, MYOM2, DOCK3, PCDHA7, CEP164, CUL9, GRP, PSD3, KIF21B, LCT, GRID2, EEF2KMT, MUC21, OR5L1, ACAN, MYH6, RYR2, CCNL2, MED12, DPYSL2, NALF1, IFNA21, CDH9, KIAA1549, PRRC2B, GRIA1, MUC2, COBLL1, PLCL1, ABCA6, PCARE, OCLN, IFNK, ARFGEF3, SPTAN1, STARD9, GOLGA3, CACNA1S, TTN, NCAM1, OR52N1, MTAP, NCAPD3, ABCB1, VLDLR, C18orf54, PSG9, SCN1A, COL5A3, EPHA3, CPLX4, ATP8A2, PHLPP1, NLRP2, FRAS1, HEATR1, EVPL, GOLGA4, RREB1, ALPK3, ATXN3, MUC4, PCNX1, ITIH2, NFASC, PHRF1, COL20A1, KIR3DL2, TRRAP, ABCB5, SLC39A14, NID2, ZDHHC2, HYDIN, SLX4, MYH15, SHISA6, CAD, NME7, PCDH7, RELN, PAPPA, SOX7, ARK2C, ECPAS, ABCA5, MYO9A, SBF2, ATP8B1, VPS13B, KIF1A, RGPD3, SCAPER, DOCK5, CDC42BPB, ADAMTS9, FANCA, NUP210, USP24, DOCK7, PIK3C3, BCL11B, MAP1B, SLC14A1, OR4M2, GRM5, ATP9B, SV2C, XYLT1, SIK3, DOCK1, FGF17, AGPAT5, MECOM, ADAMTSL3, RERE, OR4C11, MACF1, IDO2, TNS1, DEFB4A, ADAMTS12, NINL, CACNA1B, MEGF6, SLC1A1, MLANA, MYOM1, ANK1, VPS13A, PLAA, CACNA1G, CARD11, CD274, SLC25A37, ANKS1B, POTEF, PTK2B, PKHD1L1, OPCML, CDH10, RTTN, NTRK3, ABCC11, PRODH, DNAH6, VCX3B, GRIK2, BNIP3L, ARHGAP22, SMAD7, BDP1, GTF2E2, TMX3, SORL1, FREM3, XIRP1, FRMPD1, ST18, LAMA1, MMP16, LMTK2, SHROOM2, LGALS9C, CACNA1C, GGT1, DEFB136, ARHGAP32, RP1, CDC42BPA, SNTG1, ZFY, MTMR9, HIVEP1, EXD3, NOTCH3, SERPINB10, EIF4G1, SLC9D1, POLR3D, KCNB2, PDZRN3, WWOX, CDK11A, ARHGEF5, AMELY, AKAP12, USP17L2, DYNC1H1, POLE, UNC80, SMARCA2, FNDC1, MCF2L, ONECUT2, TSPY2, CHMP7, PPP1R3A, HDHD2, CPAP, ATP5F1A, DOP1B, IL33, LRBA, NCAM2, SNTG2, UNC93A, IGSF10, UBR5, PCID2, GLDC, ANKRD26, CNGB3, ACACB, CDC37L1, PRKG1, PLEC, DMRT1, SMAD2, INTS1, ITGA9, FBN3, URB1, ARID1B, YEATS2, USP8, ANAPC1, ELOA2, TRANK1, DIS3, SIPA1L2, FRG2B, PCDHA2, CADPS2, IFNA10, MYO18B, NELL1, AJAP1, MYLK, TRAPPC8, SERPINB12, POM121, HMBOX1, DUSP4, MYO3A, MFHAS1, PSD2, CEP295, PTPN13, TSPY8, BRD1, ADAMTS2, IFNA16, TSPY3, BBS9, GREB1, THSD7A, CHD9, PI4KA, SERPINB7, RBMS3, CACNA1E, PELP1, MYH1, ATP10D, MEGF8, ADAMDEC1, KSR2, FECH, MTUS1, LPA, SLIT1, MYO7B, ABCA4, NCOR1, MYH4, ZNF532, TRPM5, LAMA3, NPAT, ZNF737, ODAD2, DUOX2, NETO1, SCN4A, SGSM3, TCF4, PCDH10, DHX38, SERPINB5, BMP1, OR51A2, SIPA1L1, SNX25, NOTCH4, APBA1, TAS2R43, CFAP65, MYOCD, ACOT1, KALRN, CTNNA3, PCDH15, TRPC4, MDC1, EPHA5, LCE1E, TEP1, MAST4, KEL, GPRC6A, DCC, ZNF658, DPP10, DMRTA1, FLG2, SYCP1, CDK11B, AHNAK, OR4F5, KCNV2, GSTT1, KEAP1, TRIML2, DEFA5, NOTCH1, PCDHA3, DMXL2, NLRP14, TTLL5, COL24A1, CMYA5, SNED1, DSC2, PBRM1, ZNF717, RP1L1, ZNF608, SERPINB11
Column: 12864_2016_2375_MOESM3_ESM.xlsx-S3_-_CCLE_Copy_Genomic-Unnamed_2

Genes (40): SND1, BAZ2B, PHRF1, SUV39H2, KDM5B, CHD6, CHD5, DNMT1, RIOX1, CHD1, TP53, HDAC9, JMJD1C, CBX6, SMARCA4, NCOR2, SCML1, SETD2, BRWD1, NCOR1, CBX7, SETD6, TAF1L, CHD9, CHD8, BPTF, DIDO1, PCGF5, RNF17, SETD1A, EP300, NSD1, CECR2, CREBBP, SMARCA2, CHD7, PRMT6, KRAS, PBRM1, PYGO1
Column: 12864_2016_2375_MOESM3_ESM.xlsx-S4_-_CCLE_Genomic_EPIGENETIC-Unnamed_1

Genes (907): DNASE2, CELSR3, MAPK13, IGF2R, PDPR, SMARCA1, MYLK, UBP1, TRPM2, SI, TANC2, ADAMTS20, ZNF682, ARID1B, ECHDC2, PTPRD, TRRAP, MIPOL1, MDN1, IRF2, ANKRD11, FBLIM1, PCGF5, LDOC1, SFXN3, ATM, OVOL2, PTPN13, STAP2, MYO9B, FRG2C, TPTE2, TEX15, HECW2, DHRS3, RNF135, ANK2, GALM, LCT, PKD1L1, ASTN2, TUBA4A, ULK2, AGAP4, ZNF558, KCNS3, DNAH5, DDX11, RRP36, SGMS2, HTATIP2, CACNA1H, RETREG1, KLF5, SYCP1, OSBPL10, TPR, SZT2, PKD1, TGFBI, NIPAL3, MFSD6, SYNE1, FAT1, LOXHD1, ADGB, UTRN, FANCM, ADGRL2, MGST2, MGMT, TRIM47, EAF1, TRIP6, GRAMD2B, PLIN4, COL5A2, MED12, ZNF573, ANXA1, UNC79, NBPF20, KCNB2, IFT27, MACF1, FAM120B, KCNN4, RAI1, KATNAL1, ACACB, ZNF253, ZNRD2, NQO1, LCMT2, PRDM9, NLRX1, NAP1L5, SPTY2D1, LMF1, ELF3, ABCA6, TSTD1, CTSZ, ATP6V0E2, MNX1, LILRB2, VPS13A, CMTM8, STING1, CHL1, DSN1, ABCB5, SMARCA4, PRKDC, CDH9, ZNF329, TGFBR2, PYGO1, NUP205, RASEF, CBR1, ZSWIM3, PLEK2, TLE3, PTPRK, PTPRT, AHNAK, PLK4, BCAR3, SPTA1, SPAG17, IRS1, DSE, COL4A3, HSPG2, NUS1, FSAF1, CHST15, STAB2, AIFM2, ARFGEF3, MYO1D, ZFHX2, LRP5, FRYL, HRH1, OR2T33, ALCAM, TLN2, SCN2A, DSCAML1, MAGI2, DSG2, TTN, PARP8, ADGRG4, CHFR, USH2A, ZNF831, ADAMTS19, MYO18A, CMYA5, GSTO2, TMC6, MICB, AMOTL2, MFN2, MYO3A, TACC2, NYNRIN, LONRF3, ENPP4, SYDE1, MARVELD2, CYB561, SFN, ANK3, SPTB, TRIM59, DIP2C, KIF26A, LPAR2, TMSB15B, MYEF2, PPFIA2, PTER, RIOX1, ZNF185, GRIN2A, RPL39L, SETD6, FAM169A, MYBPC1, ADAMTS18, MUC6, ZNF280B, CUL9, ARHGEF9, MAL2, TBC1D2, NME3, TPTE, ZFHX4, GPATCH8, MVP, B3GALNT1, CBX7, TRAF5, USP34, GCNT2, PEG3, PKP3, ZNF292, TUT1, FERMT1, YLPM1, FBN3, MCM4, HCN1, PLEC, RP1L1, KIF20B, AHNAK2, FAT2, HEATR1, PRRG1, PHKA1, MAGEE1, RNF213, NTN4, MKI67, POTEF, HERC2, C10orf88, MYO5C, ZNF709, PCDH17, ZNF614, OCIAD2, TUBB8, SLIT2, NAPRT, OSBPL6, INPP4B, BACE2, SBF1, HYDIN, VAMP8, ZNF14, SPATA31H1, ZNF747, ARHGAP11A, EPDR1, VWA5B1, FAM171A1, DENND4A, FHL2, ARSJ, EML1, CAV1, COL3A1, MTAP, ZNF407, SAFB, C19orf33, UNC5D, CDC42EP3, PDE4DIP, CDH10, TMEM117, TES, XDH, MPZL3, RFX7, YEATS2, EML6, TMEM216, ARHGEF10, CAMTA1, PLEKHA7, ABCC3, UGT8, PARVB, DPP10, TMEM45A, SEL1L3, VCL, MGLL, DCC, PLPP2, MYOM2, NCAPD3, C2CD3, SOX9, DNAJC22, PTPRZ1, STARD4, RGPD3, PCNX2, TSG101, OTOG, PLEKHG4, RYR3, ALPK3, QNG1, DNAH3, THSD7B, COL14A1, ZNF208, TNFRSF10D, UBE2L6, SCAND3, KANK1, SLC27A2, LGALS3, LYN, ANKRD30A, EIF2S1, TPBG, SYCP2, SP100, ABCC12, CDC42EP1, TP53, F2RL1, FAT3, ABCA3, NID2, ZNF215, PLCB4, LRBA, LRP1B, MAML2, AHR, ABCA7, DGLUCY, SMARCD3, ZNF630, HUWE1, PRTFDC1, CACNA1D, ROBO3, ABCB1, ABCA9, LAMC1, PAPPA2, ZNF420, EGFLAM, TSPO, ID3, KIRREL1, GCA, JPH1, CDCP1, STXBP5L, CENPF, WDFY3, PTPRB, SRPRA, ARHGAP8, TSPAN13, FREM3, NMRAL1, SORCS1, RETSAT, RIN2, ALK, MECOM, TCHH, ATXN3, HOOK1, APOB, ADGRV1, PLCE1, PSMB9, MIS18BP1, MLPH, PREX2, TNFRSF10A, SCHIP1, BIN1, PCDH15, STAT6, DUSP23, MAGEC1, MAP1A, PLAGL1, AKAP13, CHD1, CACNA1B, OR4F21, CUBN, TGFB1, HERC1, LRP12, CCN1, TM4SF1, LRP2, ABCA8, TNNT1, GSTM3, ITGA2, NECTIN3, MAP7, ARHGEF5, ATR, ADORA2B, S100A16, PHLDA2, PSMB8, IFI35, PKHD1L1, CDK5RAP2, ATP10B, RP1, NEK9, ATXN1, SRCAP, ZFP28, DUSP19, ARHGEF16, ADGRG1, VPS13B, PTPRS, ITPR1, RYR1, TBC1D8B, NPDC1, SDK1, PLK2, ZNF585A, SACK1H, PKD1L2, RYR2, CNTNAP1, SPEN, MED12L, SIPA1L2, SHROOM3, DMXL2, ZNF423, IRX3, MUC12, SPINT2, MCOLN3, P4HTM, APC, NBEA, VPS13D, ADAMTSL3, ATL1, TPD52L1, MID2, MYO10, TNIK, PARP12, APOBEC3B, MUC5AC, SDSL, EPHA6, ZNF426, DDX49, COBL, CPAP, ZP4, PRSS23, PIK3CA, DNAJC15, KCNK1, ZNF844, PLEKHO1, DGKE, ZNF506, DNAH17, OXCT1, UBR5, NWD1, ZNF20, SEC16A, GSTT1, FRY, DPYSL2, ZNF658, RBM47, ATP7B, CHRNA5, CDS1, DCP1B, FBXO25, ZNF71, MUC21, CRB1, PCDHB8, MID1, CA13, NIPBL, LAMB1, FRAS1, WDHD1, ZNF804B, CACNA1E, DNAH14, RANBP2, EMP3, MYH6, F11R, SPTBN2, BSN, SDK2, ZFP3, BASP1, UNC13C, HACD1, UBE2E2, TECTA, SPHKAP, ASPM, FREM1, C6, PCDH11X, ABCA1, ABCA13, GRB10, ANK1, ZFP37, PPL, USF3, RGPD4, MYOF, ANKRD6, EPHA3, ADAMTS16, ATRX, RANBP17, UTP20, PROCR, AGBL1, CSMD2, POP7, RELN, POTEJ, RANGRF, COL11A1, ZNF766, MYH10, LAMA1, GJC1, LEPR, KCTD15, GALNT3, MYH7, FLNB, CLIP2, SLC39A4, PXDN, WDFY4, MYH14, MUC17, AKAP9, NRAP, SLC12A7, CD44, ZNF597, DNAH8, ZFPM2, ADAM7, KRT80, ESRP1, RIN3, MYH4, CSMD3, CUZD1, SPINT1, ABCC9, LILRB1, FER1L6, ROR1, NBPF10, FAM50B, PPP1R3A, BRAF, EEF2KMT, WASF3, DLEC1, IFT46, MYO1E, ZNF536, NF1, SGCB, ZFP82, JAG2, ELOVL7, ZFP30, CELSR1, ATP10D, ESRP2, PYGL, MYH2, ZNF618, PRMT6, SECTM1, HERC5, COL5A3, HECW1, ZNF717, SH2D4A, ITGAD, MUC5B, PCDH10, SPART, ANXA3, SQOR, DNAH7, CDH23, MOCS1, SVEP1, SLC25A6, NR3C1, TIGD7, CDH1, TRPM6, FBN2, ABCA4, P3H2, CNTN5, DBNDD2, POM121, PLOD2, S100A10, UPP1, CDCA7L, OCLN, FSTL5, POLQ, LAMA3, FAM241A, MCUB, PRDM11, EP400, LARGE1, POPDC3, UBR4, SMG1, PSG6, INTS1, CR1, PATJ, TRIM38, KEAP1, BHLHE40, PTEN, BRCA2, DSP, F5, MYO15A, DNAH1, CARD6, NOTCH3, CEP290, CACNA1A, MLH3, GPR179, MYCBP2, CEP295, MTUS1, A2M, BRIP1, DNAH10, PTPRG, TMEM25, COL2A1, PCLO, IL15RA, FRG1, CAMK1, HIVEP3, CASP4, HES1, IQGAP2, COL6A3, PRKCH, CGAS, CBX6, EIF4G1, ABLIM1, ZNF83, SMARCA2, CDH12, MUC4, BCL9L, PXDNL, GPR39, MYH8, ZNF99, ACAN, LPA, KCNT2, ADGRG6, ZNF502, DMKN, AP1M2, SH3RF2, CYBRD1, CNTN4, LRFN4, PTGFRN, GRK6, FZD6, NTSR2, HENMT1, SLC22A15, TNC, TRIM34, GHDC, AP1G2, FRMD6, CLASP1, CHMP4C, PPP1R13L, HPSE, RIF1, NIN, PRSS16, COL7A1, MYD88, CYBA, EFNB2, ST18, NUMA1, PCNX1, MUC19, EFNA5, NAV3, ANKS1B, ZNF518B, SVIP, BMS1, MYH15, NINL, WDR1, EPB41L3, LRP1, ZSCAN18, TFCP2, NBPF14, LSR, PRKCZ, MLKL, LTBR, MYO18B, PMAIP1, C5orf63, DNAH2, VCAN, RGS20, TNR, MYO7B, SLIT1, WASHC2A, MYADM, TRPM1, C9orf78, DUSP6, EPPK1, CHCHD10, CRB3, ARRDC2, GNA13, MXRA5, MYH11, PHLDA1, DYNC1H1, FREM2, PRRG2, ZFHX3, ZNF165, KEL, ROBO2, EVPL, ISL2, LAMB4, THSD7A, LRRC8E, DOCK3, EHHADH, PKHD1, PACSIN3, CDK14, MGST1, FLG, IER3, AFF2, ARFGEF2, DLGAP2, ZNF785, SIPA1L3, MEGF8, BOLA1, IGSF10, PZP, SLC8A1, ZNF174, OBSCN, UBR1, CLCN1, PPP1R9A, ZC3H12C, POLE, DPP7, LGALS3BP, LGALS8, MYO7A, ZNF559, COL15A1, TUBG1, CCDC141, COL24A1, SPEG, TMEM132C, ZFAT, KLHL9, GSDMD, SACS, ARAP2, HSD17B8, DNAH9, LRRK1, CTNND2, GBP3, ATRIP, STBD1, PPIC, FLNC, PCDHB11, CAV2, ME1, DSCAM, STK17A, TGFB1I1, CACNA1C, TMCC3, PRDX2, FXYD5, RIMS1, ABCA12, SEMA5A, ARHGAP32, EXPH5, ATP10A, DCHS2, ZNF91, ALDH2, DOCK10, DNMT1, STXBP2, ZSCAN16, MACROH2A2, LAMA2, TRIM64B, MYOM1, STAB1, AMIGO2, TSPAN5, VWF, ZNF347, MUC16, ADM, PHF11, RCAN3, CFAP263, ABCC11, ELAPOR2, CCDC106, DNAH11, LYSMD2, BIRC6, PLXNA1, NEB, SYTL1, CLSTN2, MYO3B, CD163L1, NT5E, METRNL, SORL1, CACNA1F, ZDHHC23, ZNF880, ARHGAP42, PDZD2, CAVIN1, ZNF30, OR11H12, DOCK11, ZNF141, CCDC39, DTL, CD302, LRRC7, CNKSR1, ATP8B1, OPLAH, RAD51D, TMEM144, PKDREJ, EPHB2, HOXB7
Column: 12864_2016_2375_MOESM3_ESM.xlsx-S4_-_CCLE_Genomic_EPIGENETIC-Unnamed_3

Paper: PMC4717622 (part 2 of 3)
